Paper: PMC6556262
Source: Rummagene, which extracts columns of genes from supplementary tables. Genes are given as human symbols even where the study used another organism, and not in the table's order.

Column: OMCL2019-6274010.nxml--Gene
Caption: reactions were carried out in a 10 μL reaction volume. All of the primers (**Table 3**)  The primers used in the present studymiR-33-3pU6E4F1GRP78ATF6CHOPBcl-2Caspase12Caspase3
Genes (5): ATF6, BCL2, DDIT3, E4F1, HSPA5
